Paper: PMC2737611
Gene lists read by software from the paper's tables and supplementary files (Rummagene). Names were converted to human gene symbols, whatever the organism studied; row order is not kept.

Column: jpp0074-0016.nxml--Unnamed_0
Caption: by residues around N4′ of staurosporine corresponds well with the trend in binding affinities (**Table 2**)  Number of interactions made by the kinases with N4′ of staurosporineProtein kinaseCDK2PIM1LCKPKAKSYKFYNM3K5CSKMKNK2EGFRSTK16
Genes (8): MKNK2, PIM1, CSK, LCK, CDK2, FYN, STK16, EGFR
